Gene lists read by software from the paper's tables and supplementary files (Rummagene). Names were converted to human gene symbols, whatever the organism studied; row order is not kept.

Genes (54): TENM2 LURAP1L DICER1 ZCWPW1 MAMDC4 PHF23 TNXB RASL10A USH2A ASPRV1 MAP3K12 MED12 BANF1 TRIM58 AMH CFAP58 VN1R2 KIAA0825 SQOR SIGLEC11 VSIG4 CYP4A11 TMPRSS15 OXT PRDM9 DNAH9 ZFYVE28 BSND PARP1 ARID1A ZNF771 ARID1B SOX2 CCKBR ACOD1 RGS9 AGBL4 SH3BP5L UGGT2 OPN4 IRF1 VWA7 VILL ZMYM3 GOLGA8H INTS2 SLITRK3 COL11A1 ACTR1A ZNF787 TRIM47 RXRA TLE1 MTCL2
Column: pone.0240412.s001.xlsx-short_summary-Unnamed_1
Caption: **S1 Table**  Summary of somatic exonic non-synonymous SNVs and Indels in VOA1066 samples.This table summarized the genomic changes and resulting amino acid changes of each somatic mutation as well as the allele frequency detected by exome sequencing. The functional impact of each SNV mutation were predicted by two softwares, SIFT and Polyphen 2.(XLSX)  Click here for additional data file

Paper: PMC7556492
